Gene lists read by software from the paper's tables and supplementary files (Rummagene). Names were converted to human gene symbols, whatever the organism studied; row order is not kept.

Genes (25): ATF4, BAX, BCL2, DDIT3, ECHS1, ERG, GNPAT, GPAT4, HSPA5, HSPA9, IFNAR1, IRF3, MCU, MDH2, MFN2, NDUFB8, OGDH, PRDX3, SCD, SDHA, STING1, TBK1, TOMM20, UQCRC2, VDAC1
Column: 41467_2025_58722_MOESM1_ESM.pdf-1-Antibodies

Paper: PMC11978851
